Paper: PMC12542738
Gene lists read by software from the paper's tables and supplementary files (Rummagene). Names were converted to human gene symbols, whatever the organism studied; row order is not kept.

Column: fbinf-05-1629526.nxml-TABLE_3-Gene
Genes (6): CCL16 CD276 IL12RB2 LAMP3 POLR2F STXBP1

Column: Table1.xlsx-Table_S1-Interferon_gene
Genes (114): ACOD1 CACTIN CGAS CHUK CRCP CREBBP CTNNB1 CYLD DDX3X DDX41 DHX33 DHX36 DHX58 DHX9 DTX4 EP300 FLOT1 G3BP1 GPATCH3 HAVCR2 HERC5 HMGB1 HMGB2 HSP90AA1 HSPD1 IFI16 IFIH1 IFT54 IL10 ILRUN IRAK1 IRF1 IRF3 IRF5 IRF7 IRF8 ITCH LILRA4 LILRB1 MAVS MMP12 MRE11 MYD88 NFKB1 NFKB2 NLRC3 NLRC5 NLRP4 NLRX1 NPLOC4 OTUD5 PCBP2 PIN1 PLCG2 POLA1 POLR2E POLR2F POLR2H POLR2K POLR2L POLR3A POLR3B POLR3C POLR3D POLR3E POLR3F POLR3G POLR3GL POLR3H POLR3K PPM1B PQBP1 PRKDC PTPN11 PTPN22 PTPRS PYCARD REL RELA RELB RIGI RNF125 RNF135 RNF216 RNF26 SETD2 SIRPA STAT1 STAT6 STING1 SYK TBK1 TICAM1 TIRAP TLR2 TLR3 TLR4 TLR7 TLR8 TLR9 TNFAIP3 TRAF3 TRAIP TREX1 TRIM21 TRIM25 TRIM32 TRIM56 UBA7 UFD1 XRCC5 XRCC6 YY1 ZBP1

Column: Table1.xlsx-Table_S1-Unnamed_1
Genes (114): ABL1 ADAR AXL BCL3 BTN3A1 BTN3A2 C1QBP CCR2 CCR7 CD14 CD160 CD2 CD226 CD244 CD274 CD276 CD3E CD47 CD96 CDC37 CEBPG CLEC7A CR1 CRTAM CYRIB DCST1 DDIT3 EBI3 F2RL1 FADD FOXP3 FZD5 GAS6 GATA3 HLA-A HLA-DPA1 HLA-DPB1 HLA-DRB1 HMHB1 HRAS IFITM2 IFITM3 IFNL1 IKBKE IL12A IL12B IL12RB1 IL12RB2 IL18 IL18R1 IL1B IL1R1 IL2 IL20RB IL21 IL23A IL23R IL27 IL27RA IL33 IL33R IL36RN INHA INHBA IRF9 ISG15 ISL1 LAPTM5 LGALS7B LGALS9 LGALS9B LGALS9C LILRB4 LRRFIP1 LTA NMI NOD2 NR1H4 PDCD1LG2 PDE4B PDE4D PGLYRP2 PGLYRP3 POLR1C PRNP RARA RASGRP1 RIOK3 RIPK2 RIPK3 SASH3 SCGB1A1 SCRIB SLAMF6 SLC11A1 SLC7A5 SPN TAX1BP1 TNF TNFSF4 TOMM70 TRIM15 TRIM27 TRIM6 TXK UBE2L6 USP18 VSIR WNT5A XCL1 ZC3H12A ZCCHC3 ZFPM1 ZP3

Column: Table1.xlsx-Table_S1-Unnamed_2
Genes (115): ABCE1 ACTR2 ACTR3 ADAMTS13 AIF1 BST2 CALCOCO2 CCL26 CDC42EP2 CDC42EP4 CNOT7 CYP27B1 DAPK1 DAPK3 EDN1 EGR1 EPRS1 FCGR1A GAPDH GBP1 GBP2 GBP3 GBP4 GBP5 GBP6 GCH1 GSN HCK HFE HLA-B HLA-C HLA-DQA1 HLA-DQA2 HLA-DQB1 HLA-DQB2 HLA-DRA HLA-DRB3 HLA-DRB4 HLA-DRB5 HLA-E HLA-F HLA-G HPX HSP90AB1 ICAM1 IFI27 IFI30 IFI35 IFI6 IFIT1 IFIT1B IFIT2 IFIT3 IFITM1 IFNA1 IFNA10 IFNA13 IFNA14 IFNA16 IFNA17 IFNA2 IFNA21 IFNA4 IFNA5 IFNA6 IFNA7 IFNA8 IFNAR1 IFNAR2 IFNB1 IP6K2 IRF2 IRF4 IRF6 ISG20 JAK1 LSM14A METTL3 MUL1 MX1 MX2 NR1H3 OAS1 OAS2 OAS3 OASL OTOP1 PDE12 PSMB8 PTPN1 PTPN2 PTPN6 RNASEL RPL13A RSAD2 SAMHD1 SHFL SHMT2 SLC30A8 SMPD1 SP100 STAT2 STXBP4 SYNCRIP TRIM22 TRIM31 TRIM38 TTLL12 TYK2 UBD UBE2K VPS26B XAF1 YTHDF2 YTHDF3

Column: Table1.xlsx-Table_S1-Unnamed_3
Genes (116): AIM2 AQP4 ARG1 ASS1 B2M CAMK2A CAMK2B CAMK2D CAMK2G CAPN2 CASP1 CCL1 CCL11 CCL13 CCL14 CCL15 CCL16 CCL17 CCL18 CCL19 CCL2 CCL20 CCL21 CCL22 CCL23 CCL24 CCL25 CCL3 CCL3L1 CCL3L3 CCL4 CCL5 CCL7 CCL8 CD40 CD44 CD58 CD74 CDC34 CDC42 CIITA CITED1 CLDN1 CRIPTO CX3CL1 CXCL16 EIF2AK2 FASLG GBP7 HTRA2 IFNE IFNG IFNGR1 IFNGR2 IFNK IFNW1 IL22RA1 IRGC IRGM JAK2 KIF5B KLHL20 KYNU LAMP3 MED1 MEFV MID1 MNDA MRC1 MT2A MYO1C NCAM1 NDUFA13 NOS2 NR1H2 NUB1 PARP14 PARP9 PIAS1 PLSCR1 PML PNPT1 PPARG PRKCD PTAFR PYHIN1 RAB20 RAB43 RAB7B RO60 RPS6KB1 SLC26A6 SNCA SOCS1 SOCS3 STAR STX4 STX8 STXBP1 STXBP3 SUMO1 TP53 TPR TRIM26 TRIM34 TRIM5 TRIM62 TRIM68 TRIM8 UBE2G2 VAMP3 VCAM1 VIM WAS XCL2 ZYX

Column: Table1.xlsx-Table_S2-Interferon-related_differentially_expressed_genes_IR-DEGs
Genes (138): AIM2 ARG1 CAMK2B CCL11 CCL14 CCL16 CCL17 CCL19 CCL20 CCL21 CCL23 CCL25 CCL5 CCL7 CCR7 CD2 CD276 CD3E CDC42EP2 CGAS CITED1 CLDN1 CLEC7A CRTAM CX3CL1 CYP27B1 CYRIB DAPK1 EGR1 EPRS1 FASLG FCGR1A FOXP3 GAPDH GATA3 GBP1 GBP5 GSN HCK HLA-A HLA-B HLA-C HLA-DQA1 HLA-DQA2 HLA-DQB1 HLA-DQB2 HLA-DRB1 HLA-F HLA-G HMGB2 HPX ICAM1 IFI27 IFI30 IFI6 IFIH1 IFIT2 IFNG IFNL1 IKBKE IL12B IL12RB1 IL12RB2 IL18 IL1R1 IL23A IL27 IL33 IL33R IL36RN INHA INHBA IRAK1 IRF1 IRF5 IRF7 ISG15 ISG20 LAMP3 LAPTM5 LGALS9 LILRB1 LILRB4 LTA MMP12 MRC1 MX1 MX2 MYO1C NFKB2 NLRC5 NOD2 OAS1 OAS2 OAS3 OASL PGLYRP2 PGLYRP3 POLR2F POLR2H POLR3G POLR3K PPARG PRKDC PSMB8 PTPN6 PYCARD RASGRP1 RELB RIPK2 RNF125 RSAD2 SASH3 SCGB1A1 SCRIB SHMT2 SLAMF6 SLC11A1 SLC7A5 SNCA SOCS1 SOCS3 STAT1 STXBP1 TLR3 TLR4 TNF TNFSF4 TRAIP TRIM15 TTLL12 UBD UBE2L6 USP18 VCAM1 VSIR WAS ZBP1
